Paper: PMC13645952
Gene lists read by software from the paper's tables and supplementary files (Rummagene). Names were converted to human gene symbols, whatever the organism studied; row order is not kept.

Column: v1.xml-TABLE_1-Target_gene
Genes (11): GAPDH GPNMB IRF4 PLP1 PLXNC1 PMEL SLC24A5 TRPM1 TYR TYRP1 VNN1

Column: ECE3-16-e74397-s002.xlsx-the_108_DEG-ID
Genes (90): AKR1B1 ARHGAP18 ASAP2 ATF5 ATP5ME B3GALNT1 B4GALT6 BACE2 CA10 CBX6 CD63 CDK15 CDK2 CENPM CREM CSRP2 DCT DDC DLGAP1 FAM174B FOS FREM1 GALNT17 GPNMB GPRIN3 GRINA INKA2 IRF4 KBTBD6 KCNJ6 KCTD6 KHDRBS2 KIT KRT1 KRTAP6-1 LAMTOR4 LGALS7 LIPE LYPD1 MLANA NDUFS2 NNAT NOSIP NR4A3 NUPR1 OCA2 OPCML OSBPL7 PAX3 PECAM1 PLP1 PLXNB2 PLXNC1 PMEL PMFBP1 POMT2 PPM1E PPP1R12C PRKG2 PSMC5 QDPR RAB32 RANGRF REX1BD RPL36 S100A13 SERHL2 SHE SIGLEC10 SIRPA SLC24A4 SLC24A5 SLC25A4 SLC31A2 SLC45A2 SLC7A5 SNAP25 SNAP91 SNX25 SPTSSB SRF STK17B SUSD6 TBX3 TRPM1 TYR TYRP1 VAT1L VNN1 ZNF697

Column: ECE3-16-e74397-s002.xlsx-Validation_using_qRT-PCR-LIVAK_Method
Genes (8): GPNMB IRF4 PLP1 PMEL TPH1 TRPM1 TYRP1 VNN1

Column: ECE3-16-e74397-s002.xlsx-String_PPI-node1; ECE3-16-e74397-s002.xlsx-String_PPI-node2
Genes (24): AKR1B1 CDK15 CDK2 CENPM DCT DDC DLGAP1 FOS GPRIN3 IRF4 KBTBD6 KCTD6 LIPE MLANA NDUFS2 PECAM1 PSMC5 QDPR RPL36 SLC25A4 SLC45A2 SRF STK17B TYR
